Paper: PMC5672004
Gene lists read by software from the paper's tables and supplementary files (Rummagene). Names were converted to human gene symbols, whatever the organism studied; row order is not kept.

Column: 10.1074_M117.067355_mcp.M117.067355-6.xlsx-Regulated_phosphoproteins-Gene_names
Caption: Supplemental Data
Genes (277): AAK1 ACACA ACLY AFF4 AHCTF1 AHNAK AKAP13 AKT1S1 ALS2 AMPD2 ANKRD17 ARHGAP35 ARHGAP5 ARHGEF33 ARID1A ARPP19 ATF2 ATRX BCL7B BCLAF1 BIRC6 BLTP3B BNIP2 BNIP3L BRD4 C2CD5 C9orf78 CAD CASC3 CBX5 CCDC6 CCNL1 CD44 CDC23 CDK12 CDK13 CEP55 CETN2 CFL1 CHD3 CHD4 CHMP2B CIC CLASP1 CLASP2 CLK1 CLSPN CNOT12 COPA CPD CTNNA1 CTNNA2 CTNND1 DCAF6 DOCK7 DPF2 DPYSL2 DPYSL3 DSTN EEF1D EHMT2 EIF2S2 EIF4B EIF4E2 ELF4 EPB41L1 ESS2 FLNA FOSL1 FOXJ3 FOXK1 FRMD4A FRMD6 GAPVD1 GATAD2B GBF1 GFPT1 GGNBP2 GIGYF2 GLCCI1 GPATCH8 GPHN GPS1 GRIA3 H1-4 HCFC1 HDGF HMG20A HMGA1 HMGA2 HNRNPK HSP90AB1 HSPH1 HUWE1 IRF2BP2 IRF2BPL IRS1 ISCU JUN JUNB KDM2A KLC2 KPNA2 KPNA3 LARP1 LIG3 LIMCH1 LIN54 LMNA LPIN2 MAP1B MAP4 MAST2 MAX MCM2 MCRS1 MED24 MEF2A MEF2D MIER1 MINK1 MRGBP MSL3 MTA2 MYCBP2 MYO5A NAF1 NCBP1 NCOR1 NCOR2 NEDD4L NEK1 NELFE NFIC NHSL1 NIPBL NKAP NOLC1 NPM1 NSFL1C NSRP1 NT5C NUFIP2 NUP98 OSBPL9 P4HA1 PA2G4 PABIR1 PAFAH1B2 PAPOLA PARVA PCBP1 PCBP2 PCIF1 PCM1 PDS5B PDXDC1 PGK1 PLEC PLXDC2 PNN POLR2A PPFIBP1 PPP1R12A PRKAR1A PRKD1 PRP4K PRR12 PRRC2A PSD4 PSIP1 PSMA3 PTMA PUM1 PUM2 RALGPS2 RBL1 RBM15 RBM15B RBM17 RBM25 RBM39 RBM5 RFC1 RICTOR RPL12 RPL4 RPLP1 RPLP2 RPRD2 RPS27 RPS3 RPS6 RSF1 SACK1H SAFB SAXO6 SCAF1 SCAF11 SDCBP SERINC1 SERPINA3 SF1 SF3B1 SH3PXD2A SIK3 SIPA1L1 SKA3 SKIC2 SMARCA2 SMARCA4 SMARCC1 SMARCC2 SNRNP200 SNRNP70 SNW1 SON SPAG7 SPAG9 SPTBN1 SRRM1 SRRM2 SRSF1 SRSF10 SRSF11 SRSF2 STARD13 STK3 STMN1 SUMO1 SUV39H1 SUZ12 SYNPO2 TAGLN2 TBC1D15 TBC1D25 TBC1D2B TERF2IP TFAP4 TFE3 TLE3 TMSB4X TNS1 TOP2B TPD52 TRA2A TRA2B TRIM3 TRIP12 TRPS1 TUBA1B U2AF2 UBAP2L UBE4B USP24 USP33 USP8 VCL VIRMA WDR20 WDR33 WDTC1 XPO6 XRN2 YAP1 YBX1 YTHDC1 YWHAZ ZC3H11A ZC3H13 ZC3H18 ZFAND5 ZFP36L2 ZFR ZNF106 ZNF608 ZSWIM8

Column: 10.1074_M117.067355_mcp.M117.067355-6.xlsx-Regulated_phosphoproteins-Unnamed_41
Caption: Supplemental Data
Genes (276): AAK1 ACACA ACLY AFF4 AHCTF1 AHNAK AKAP13 AKT1S1 ALS2 AMPD2 ANKRD17 ARHGAP35 ARHGAP5 ARHGEF33 ARID1A ATF2 ATRX BCL7B BCLAF1 BIRC6 BLTP3B BNIP2 BNIP3L BRD4 C2CD5 C9orf78 CAD CASC3 CBX5 CCDC6 CCNL1 CD44 CDC23 CDK12 CDK13 CEP55 CETN2 CFL1 CHD3 CHD4 CHMP2B CIC CLASP1 CLASP2 CLK1 CLSPN CNOT12 COPA CPD CTNNA1 CTNND1 DCAF6 DOCK7 DPF2 DPYSL2 DPYSL3 DSTN EEF1D EHMT2 EIF2S2 EIF4B EIF4E2 ELF4 EPB41L1 ESS2 FLNA FOSL1 FOXJ3 FOXK1 FRMD4A FRMD6 GAPVD1 GATAD2B GBF1 GFPT1 GGNBP2 GIGYF2 GLCCI1 GPATCH8 GPHN GPS1 GRIA3 H1-4 HCFC1 HDGF HMG20A HMGA1 HMGA2 HNRNPA1 HNRNPK HSPH1 HUWE1 IRF2BP2 IRF2BPL IRS1 ISCU JUN JUNB KDM2A KLC2 KPNA2 KPNA3 LARP1 LIG3 LIMCH1 LIN54 LMNA LPIN2 MAP1B MAP4 MAST2 MAX MCM2 MCRS1 MED24 MEF2A MEF2D MIER1 MINK1 MRGBP MSL3 MTA2 MYCBP2 MYO5A NAF1 NCBP1 NCOR1 NCOR2 NEDD4L NEK1 NELFE NFIC NHSL1 NIPBL NKAP NOLC1 NPM1 NSFL1C NSRP1 NT5C NUFIP2 NUP98 OSBPL9 P4HA1 PA2G4 PABIR1 PAFAH1B2 PAPOLA PARVA PCBP1 PCBP2 PCIF1 PCM1 PDS5B PDXDC1 PGK1 PLEC PLXDC2 PNN POLR2A PPFIBP1 PPP1R12A PRKAR1A PRKD1 PRP4K PRR12 PRRC2A PSD4 PSIP1 PSMA3 PTMA PUM1 PUM2 RALGPS2 RBL1 RBM15 RBM15B RBM17 RBM25 RBM39 RBM5 RFC1 RICTOR RNF20 RPL12 RPL4 RPRD2 RPS27 RPS3 RPS6 RSF1 SACK1H SAFB SAXO6 SCAF1 SCAF11 SDCBP SERINC1 SERPINA3 SET SF1 SF3B1 SH3PXD2A SIK3 SIPA1L1 SKA3 SKIC2 SMARCA2 SMARCA4 SMARCC1 SMARCC2 SNRNP200 SNRNP70 SNTB2 SNW1 SON SPAG7 SPAG9 SPTBN1 SRRM1 SRRM2 SRSF1 SRSF10 SRSF11 SRSF2 STARD13 STK3 STMN1 SUMO1 SUV39H1 SUZ12 SYNPO2 TAGLN2 TBC1D15 TBC1D25 TBC1D2B TERF2IP TFAP4 TFE3 TLE3 TMSB4X TNS1 TOP2B TPD52 TRA2A TRA2B TRIM3 TRIP12 TRPS1 U2AF2 UBAP2L UBE4B USP24 USP33 USP8 VCL VIRMA WDR20 WDR33 WDTC1 XPO6 XRN2 YAP1 YBX1 YTHDC1 YWHAE YWHAZ ZC3H11A ZC3H13 ZC3H18 ZFAND5 ZFP36L2 ZFR ZNF106 ZNF608 ZSWIM8

Column: 10.1074_M117.067355_mcp.M117.067355-6.xlsx-Regulated_phosphopeptides-Gene_Names
Caption: Supplemental Data
Genes (233): AAK1 ACIN1 AHCTF1 AHNAK AKT1 AKT1S1 AMPD2 ANKAR ARHGAP35 ARHGAP5 ARHGEF33 ASF1A ATF2 ATRX BCL7B BCLAF1 BIRC6 BNIP2 C2CD5 C9orf78 CAD CBFB CBX5 CBY1 CCDC6 CCDC88A CD44 CDC23 CDK12 CDK13 CEP55 CETN2 CHD4 CIC CLASP1 CLASP2 CLK1 CLSPN CNOT12 COPA CSNK1D CTDSPL2 CTNNA1 CTNND1 CTPS1 DNAJC2 DNM1L DOCK7 DPF2 DYNC1LI1 EAF1 EDC4 EHMT2 EIF2S2 EIF4B EIF4E2 ELF4 EPB41L1 EPS15L1 ESS2 FAM117B FLNA FOSL2 FOXJ3 FOXK1 FRMD4A FRMD6 FXR2 GAPVD1 GATAD2B GBF1 GFPT1 GGNBP2 GIGYF2 GRIA3 GRIPAP1 H1-4 HCFC1 HDGF HMGA1 HMGA2 HNRNPA1 HNRNPK HSPH1 HUWE1 IRF2BP2 IRF2BPL IRS1 ISCU JUN KAT7 KDM2A KPNA2 KPNA3 KPNA6 LARP1 LIG3 LIMCH1 LIN54 LMNA LSM14A MAP1B MAP4 MAST2 MAX MEF2D MINK1 MRGBP MSL3 MTFR1L MYCBP2 MYO18A MYO5A NACA NAF1 NCOR1 NCOR2 NEK1 NELFE NFIC NHSL1 NKAP NOLC1 NSFL1C NSRP1 NT5C NUP98 OSBPL9 OTUB1 P4HA1 PA2G4 PABIR1 PAFAH1B2 PAPOLA PARVA PCBP1 PCBP2 PCM1 PCNP PDS5B PGAP4 PGRMC2 PLXDC2 POLR2A PPP1R12A PRKAR1A PRKAR2A PRKD1 PRP4K PRR12 PRRC2A PSD4 PUM1 RALBP1 RBM15 RBM15B RBM17 RBM25 RFC1 RICTOR RNF123 RPL12 RPL4 RPRD2 RPS27 RPS6 RSF1 SACK1H SAXO6 SCAF1 SDCBP SERINC1 SERPINA3 SET SF3B1 SIK3 SIPA1L1 SKA3 SMARCA2 SMARCC1 SMARCC2 SNRNP70 SNTB2 SNX16 SNX17 SON SPAG9 SRRM1 SRRM2 SRSF1 SRSF10 SRSF11 SRSF2 STMN1 SUMO1 SYAP1 TAGLN2 TBC1D15 TBC1D25 TCF12 TERF2IP TFE3 THRAP3 TMSB4X TNS1 TNS2 TOB1 TOP2B TP53BP2 TPD52 TRA2B TRIM28 TRIM3 TRIP12 TRPS1 UBAP2L UBR4 USP33 USP8 UTY VIRMA WDTC1 XPO6 YAP1 YWHAE YWHAZ ZC3H11A ZC3H13 ZC3H18 ZFAND5 ZFR ZNF608 ZSWIM8

Column: 10.1074_M117.067355_mcp.M117.067355-6.xlsx-Regulated_phosphosites-Gene_names
Caption: Supplemental Data
Genes (284): AAK1 ACACA ACLY AFF4 AHCTF1 AHNAK AKAP13 AKT1S1 ALS2 AMPD2 ANKAR ANKRD17 ARHGAP35 ARHGAP5 ARHGEF33 ARID1A ATF2 ATRX BCL7B BCLAF1 BIRC6 BLTP3B BNIP2 BNIP3L BRD4 C2CD5 C9orf78 CAD CASC3 CBX5 CCDC6 CCNL1 CD44 CDC23 CDK12 CDK13 CEP55 CETN2 CFL1 CHD3 CHD4 CHMP2B CIC CLASP1 CLASP2 CLK1 CLSPN CNOT12 COPA CPD CTNNA1 CTNND1 DCAF6 DIS3L2 DOCK7 DPF2 DPYSL2 DPYSL3 DSTN EEF1D EHMT2 EIF2S2 EIF4B EIF4E2 ELF4 EPB41L1 ESS2 FLNA FOSL1 FOXJ3 FOXK1 FRMD4A FRMD6 GAPVD1 GATAD2B GBF1 GFPT1 GGNBP2 GIGYF2 GLCCI1 GPATCH8 GPHN GPR78 GPS1 GRIA3 H1-4 HCFC1 HDGF HMG20A HMGA1 HMGA2 HNRNPA1 HNRNPK HSPH1 HUWE1 IRF2BP2 IRF2BPL IRS1 ISCU JUN JUNB KDM2A KLC2 KPNA2 KPNA3 LARP1 LIG3 LIMA1 LIMCH1 LIN54 LMNA LPIN2 MAP1B MAP4 MAST2 MAX MCM2 MCRS1 MED24 MEF2A MEF2D MIER1 MINK1 MRGBP MSL3 MTA2 MYCBP2 MYO5A NAF1 NCBP1 NCOR1 NCOR2 NEDD4L NEK1 NELFE NFIC NHSL1 NIPBL NKAP NOLC1 NPM1 NSFL1C NSRP1 NT5C NUFIP2 NUP98 OSBPL9 P4HA1 PA2G4 PABIR1 PAFAH1B2 PAPOLA PARVA PCBP1 PCBP2 PCIF1 PCM1 PDS5B PDXDC1 PGK1 PLEC PLXDC2 PNN POLR2A PPFIBP1 PPP1R12A PRKAR1A PRKD1 PRP4K PRR12 PRRC2A PSD4 PSIP1 PSMA3 PTMA PUM1 PUM2 RALGPS2 RBL1 RBM15 RBM15B RBM17 RBM25 RBM39 RBM5 RFC1 RICTOR RNF20 RPL12 RPL4 RPRD2 RPS27 RPS3 RPS6 RSF1 SACK1H SAFB SAXO6 SCAF1 SCAF11 SDCBP SERINC1 SERPINA3 SET SF1 SF3B1 SGSH SH3PXD2A SIK3 SIPA1L1 SIPA1L3 SKA3 SKIC2 SMARCA2 SMARCA4 SMARCC1 SMARCC2 SNRNP200 SNRNP70 SNTB2 SNW1 SON SPAG7 SPAG9 SPTBN1 SRRM1 SRRM2 SRSF1 SRSF10 SRSF11 SRSF2 STARD13 STK3 STMN1 SUMO1 SUV39H1 SUZ12 SYNPO2 TAGLN2 TBC1D15 TBC1D25 TBC1D2B TERF2IP TFAP4 TFE3 TLE3 TMSB4X TNS1 TOP2B TPD52 TRA2A TRA2B TRIM3 TRIP12 TRPS1 U2AF2 UBAP2L UBE4B USP24 USP33 USP8 UTY VCL VCPIP1 VIRMA WDR20 WDR33 WDTC1 XPO6 XRN2 YAP1 YBX1 YTHDC1 YWHAE YWHAZ ZC3H11A ZC3H13 ZC3H18 ZFAND5 ZFP36L2 ZFR ZNF106 ZNF608 ZSWIM8

Column: 10.1074_M117.067355_mcp.M117.067355-9.xlsx-12h_Kinase-Kinase; 10.1074_M117.067355_mcp.M117.067355-9.xlsx-18h_Kinase-Kinase; 10.1074_M117.067355_mcp.M117.067355-9.xlsx-18h_over_12h_Kinase-Kinase
Caption: Supplemental Data
Genes (36): CDK1 CDK12 CDK2 CDK5 CSNK2A1 CSNK2A2 DAPK1 GSK3B LATS1 LATS2 LIMK1 LIMK2 MAP2K1 MAPK1 MAPK10 MAPK11 MAPK14 MAPK3 MAPK8 MAPK9 MTOR PAK1 PAK2 PASK PDK1 PDK2 PDK3 PLK3 PRKACA PRKCA PRKCD RET RPS6KA1 RPS6KA3 TESK2 UHMK1

Column: 10.1074_M117.067355_mcp.M117.067355-9.xlsx-12h_Phosphosite-Protein_Name; 10.1074_M117.067355_mcp.M117.067355-9.xlsx-18h_Phosphosite-Protein_Name; 10.1074_M117.067355_mcp.M117.067355-9.xlsx-18h_over_12h_Phosphosite-Protein_Name
Caption: Supplemental Data
Genes (68): ACACA ANKRD17 ARID1A ATF2 CAD CCDC6 CD44 CDK12 CEP55 CFL1 CTNNA1 DNAJC5 DPYSL2 DPYSL3 DSTN EEF1D EFHD2 EIF2S2 FLNA FOXK2 H1-4 HMGA1 HNRNPK HSP90AA1 HSP90AB1 ISCU KLC1 KLC2 LIG3 LMNA MAPK1 MAPK14 MAPK3 MARCKS MAX MCM2 MEF2A MTA2 NCBP1 NEDD4L NOLC1 NPM1 PABIR1 PARVA PDCD5 PDHA1 PDHA2 PDK1 PDS5B POLR2A RAF1 RALY RGPD3 RGPD4 RGPD5 RGPD6 RGPD8 RPL12 RPS3 RPS6 SF1 SLC9A1 SRSF11 STMN1 SUDS3 TERF2IP U2AF2 VAMP4

Column: 10.1074_M117.067355_mcp.M117.067355-9.xlsx-12h_Phosphosite-Gene_Symbol; 10.1074_M117.067355_mcp.M117.067355-9.xlsx-18h_Phosphosite-Gene_Symbol; 10.1074_M117.067355_mcp.M117.067355-9.xlsx-18h_over_12h_Phosphosite-Gene_Symbol
Caption: Supplemental Data
Genes (85): ACACA ANKRD17 ARID1A ATF2 CAD CCDC6 CD44 CDK12 CEP55 CFL1 CIC CTNNA1 DNAJC5 DNM1L DPYSL2 DPYSL3 DSTN EEF1D EFHD2 EIF2S2 FLNA FOXK2 GFPT1 H1-4 HMGA1 HNRNPH1 HNRNPH2 HNRNPK HSP90AA1 HSP90AB1 ISCU JUN JUND KLC1 KLC2 LARP1 LIG3 LMNA MAPK1 MAPK14 MAPK3 MARCKS MAX MCM2 MEF2A MTA2 NCBP1 NEDD4L NOLC1 NPM1 PABIR1 PARVA PDCD5 PDHA1 PDHA2 PDPK1 PDS5B POLR2A PRKAR1A PRKAR2B RAF1 RALY RANBP2 RBL1 RGPD3 RGPD4 RGPD5 RGPD6 RGPD8 RPL12 RPS3 RPS6 SF1 SLC9A1 SNRNP70 SNW1 SRRM1 SRSF11 STMN1 SUDS3 TERF2IP TLN1 U2AF2 VAMP4 YAP1

Column: 10.1074_M117.067355_mcp.M117.067355-5.xlsx-Phosphosites-Gene_names
Caption: Supplemental Data
Genes (453): AAK1 ACACA ACLY AFDN AFF4 AGFG1 AHCTF1 AHNAK AHNAK2 AKAP13 AKT1S1 ALS2 AMPD2 ANKAR ANKRD17 APC APPL1 ARHGAP12 ARHGAP21 ARHGAP35 ARHGAP5 ARHGEF33 ARID1A ASF1A ATF2 ATG2B ATN1 ATRX ATXN2L AXL BAG3 BCKDHA BCL7B BCLAF1 BIRC6 BLTP3B BNIP2 BNIP3L BRD4 C11orf96 C2CD5 C9orf78 CAD CAMK2D CAPZA2 CASC3 CASK CBFB CBX5 CCAR2 CCDC6 CCDC88A CCNL1 CD44 CDC23 CDC42EP1 CDK12 CDK13 CEP55 CETN2 CFL1 CHAMP1 CHD1 CHD3 CHD4 CHL1 CHMP2B CIC CLASP1 CLASP2 CLK1 CLSPN CNOT12 CNOT2 CNOT4 COPA CPD CREBBP CTIF CTNNA1 CTNND1 CTPS1 CTTNBP2NL DBN1 DCAF6 DDX46 DIS3L2 DNAH1 DNAJC2 DNAJC5 DNM1L DOCK7 DPF2 DPYSL2 DPYSL3 DSTN DYNC1LI1 EBAG9 EDC3 EEF1D EFHD2 EHMT2 EIF2S2 EIF4B EIF4E2 EIF4G1 EIF4G2 ELF4 EPB41L1 EPN2 EPS15L1 ESS2 FIP1L1 FLNA FNBP4 FOSL1 FOSL2 FOXJ3 FOXK1 FOXK2 FRMD4A FRMD6 FXR2 GAPVD1 GATAD2B GBF1 GFPT1 GGNBP2 GIGYF2 GLCCI1 GOLGA5 GPATCH8 GPHN GPR78 GPS1 GRIA3 GRIPAP1 GTPBP1 H1-4 HCFC1 HDGF HMG20A HMGA1 HMGA2 HNRNPA1 HNRNPK HNRNPU HSP90AA1 HSPA4 HSPH1 HUWE1 IL20 INTS10 IRF2BP2 IRF2BPL IRS1 ISCU ITPRID2 JUN JUNB KDM2A KIAA0930 KLC1 KLC2 KMT2D KPNA2 KPNA3 KPNA6 LARP1 LIG3 LIMA1 LIMCH1 LIN54 LMNA LPIN2 LRRFIP2 LSM14A LUC7L3 MAP1B MAP3K5 MAP4 MAPK1 MAPK14 MAPRE2 MARCKS MAST2 MAX MCM2 MCM6 MCRS1 MDGA1 MED24 MEF2A MEF2D MID1 MIDEAS MIER1 MINK1 MIOS MMRN2 MRGBP MSH6 MSL1 MSL3 MTA2 MTFR1L MUC1 MYCBP2 MYO18A MYO5A MYO9B NACA NAF1 NCBP1 NCOA5 NCOR1 NCOR2 NDRG3 NEDD4L NEK1 NELFA NELFE NFIC NHSL1 NIPBL NKAP NMT1 NOLC1 NPM1 NSD2 NSFL1C NSRP1 NT5C NUCKS1 NUFIP2 NUP98 OSBP OSBPL9 OXR1 P4HA1 PA2G4 PABIR1 PACS1 PAFAH1B2 PAK2 PAPOLA PARVA PAXBP1 PCBP1 PCBP2 PCDH7 PCIF1 PCM1 PCNP PDCD5 PDHA1 PDS5B PDXDC1 PGK1 PGM1 PGRMC2 PIKFYVE PKN2 PLEC PLXDC2 PNN POLR2A PPFIA1 PPFIBP1 PPP1R12A PPP1R12C PPP4R3B PPP6R3 PRKAR1A PRKAR2A PRKAR2B PRKD1 PRP4K PRR12 PRRC2A PSD4 PSIP1 PSMA3 PTMA PUM1 PUM2 R3HDM2 RAF1 RALBP1 RALGPS2 RALY RANBP10 RAPGEF1 RBBP6 RBL1 RBM15 RBM15B RBM17 RBM25 RBM39 RBM5 RFC1 RICTOR RNF20 RPL12 RPL4 RPLP2 RPRD2 RPS27 RPS3 RPS6 RPS6KA3 RPS6KC1 RRAS2 RSF1 RSRC2 SACK1H SAFB SAXO6 SCAF1 SCAF11 SCRIB SDCBP SEC61B SERINC1 SERPINA3 SET SF1 SF3B1 SGSH SH3PXD2A SIK3 SIPA1L1 SIPA1L3 SKA3 SKIC2 SLC12A6 SLC9A1 SLTM SMARCA2 SMARCA4 SMARCC1 SMARCC2 SMARCD1 SNRNP200 SNRNP70 SNTB2 SNW1 SNX16 SNX24 SON SOX13 SPAG7 SPAG9 SPTBN1 SRPK2 SRRM1 SRRM2 SRRT SRSF1 SRSF10 SRSF11 SRSF2 STAG1 STARD13 STK11 STK24 STK3 STMN1 STRIP1 STRN3 STT3B STXBP5 SUDS3 SUMO1 SUPT5H SUV39H1 SUZ12 SYNPO SYNPO2 SZRD1 TAF12 TAGLN2 TBC1D15 TBC1D25 TBC1D2B TCF20 TCF3 TERF2IP TFAP4 TFDP1 TFE3 THRAP3 TJP1 TLE3 TLN1 TMOD3 TMSB4X TNS1 TNS2 TOP2B TP53BP1 TP53BP2 TPD52 TPD52L2 TPR TRA2A TRA2B TRIM28 TRIM3 TRIP12 TRPS1 U2AF2 U2SURP UBAP2L UBE2C UBE4B UPP1 USP14 USP24 USP33 USP47 USP8 UTY VAMP4 VCL VCPIP1 VIM VIRMA WDR20 WDR26 WDR33 WDTC1 XPO6 XRN2 YAP1 YBX1 YTHDC1 YWHAE YWHAZ ZBTB21 ZC3H11A ZC3H13 ZC3H14 ZC3H18 ZFAND5 ZFP36L2 ZFR ZNF106 ZNF608 ZNF609 ZRANB2 ZSWIM8

Column: 10.1074_M117.067355_mcp.M117.067355-4.xlsx-All_phosphopeptides-Gene_names; 10.1074_M117.067355_mcp.M117.067355-4.xlsx-Non-redundant_phosphopeptides-Gene_Names
Caption: Supplemental Data
Genes (667): AAK1 AAMP ABCF2 ACACA ACIN1 ACLY ACTN1 ADRM1 AFDN AFF4 AGFG1 AHCTF1 AHNAK AHNAK2 AKAP13 AKIRIN2 AKT1 AKT1S1 ALDOA ALS2 AMPD2 ANAPC2 ANKAR ANKRD17 ANKS1A ANLN AP2B1 APC APPL1 ARFGEF1 ARHGAP12 ARHGAP21 ARHGAP35 ARHGAP5 ARHGEF33 ARID1A ASF1A ATF2 ATG2B ATN1 ATP2B1 ATP8A1 ATRX ATXN2L AXL BAG3 BBLN BCKDHA BCL7B BCLAF1 BIRC6 BLTP3B BNIP2 BNIP3L BRAF BRD4 C11orf96 C2CD5 C9orf78 CAD CAMK2D CAPZA2 CARHSP1 CASC3 CASK CASP10 CBFB CBX3 CBX5 CBY1 CCAR2 CCDC6 CCDC61 CCDC88A CCDC93 CCND3 CCNL1 CD44 CDC23 CDC37 CDC42BPA CDC42EP1 CDK12 CDK13 CDK14 CDK3 CEP170 CEP55 CETN2 CFL1 CHAMP1 CHD1 CHD3 CHD4 CHL1 CHMP2B CIC CLASP1 CLASP2 CLASRP CLK1 CLSPN CNOT12 CNOT2 CNOT4 COPA COPS3 CPD CPSF7 CREBBP CRK CRKL CSNK1D CSRP1 CTDP1 CTDSPL2 CTIF CTNNA1 CTNNB1 CTNND1 CTPS1 CTR9 CTTNBP2NL CYP46A1 DAB2IP DBN1 DCAF6 DCLK1 DDX46 DENND1A DGCR8 DIAPH1 DIS3L2 DMAP1 DNAH1 DNAJB2 DNAJC13 DNAJC2 DNAJC5 DNM1L DOCK7 DPF2 DPYSL2 DPYSL3 DSTN DTD1 DYNC1I2 DYNC1LI1 DYRK1B EAF1 EBAG9 EDC3 EDC4 EEF1D EFHD2 EHMT2 EIF2S2 EIF2S3B EIF3K EIF3L EIF4A3 EIF4B EIF4E2 EIF4EBP2 EIF4G1 EIF4G2 EIF6 ELF4 ENSA EPB41L1 EPN2 EPS15L1 EPS8 ERC1 ERRFI1 ESS2 ESYT2 FAM117B FCHO2 FIP1L1 FLNA FLOT1 FNBP4 FOSL1 FOSL2 FOXJ3 FOXK1 FOXK2 FOXM1 FOXP1 FRMD4A FRMD6 FRMPD2 FSIP2 FUBP1 FXR1 FXR2 GAPVD1 GATAD2B GBF1 GFPT1 GGNBP2 GIGYF1 GIGYF2 GIT1 GLCCI1 GMPS GOLGA5 GPATCH8 GPHN GPR78 GPS1 GRB10 GRIA3 GRIPAP1 GSR GTPBP1 H1-4 HCFC1 HDGF HMG20A HMGA1 HMGA2 HNRNPA1 HNRNPA3 HNRNPC HNRNPF HNRNPK HNRNPU HNRNPUL1 HOXB8 HSP90AA1 HSP90AB1 HSPA4 HSPH1 HUWE1 IGF2R IL20 INPP5D INTS10 IQSEC2 IRF2BP1 IRF2BP2 IRF2BPL IRS1 IRX5 ISCU ITGAV ITGB1BP1 ITPRID2 IVNS1ABP IWS1 JUN JUNB KAT7 KDM2A KDM3B KHSRP KIAA0930 KIF3A KLC1 KLC2 KMT2B KMT2C KMT2D KPNA2 KPNA3 KPNA6 LARP1 LIG1 LIG3 LIMA1 LIMCH1 LIN54 LIPE LMNA LOXL3 LPIN2 LRRC41 LRRFIP2 LSM14A LUC7L3 MACF1 MAN2B2 MAP1B MAP2 MAP3K5 MAP4 MAPK1 MAPK14 MAPRE2 MARCKS MAST2 MATR3 MAX MCC MCM2 MCM5 MCM6 MCRS1 MDGA1 MED24 MEDAG MEF2A MEF2D MID1 MIDEAS MIER1 MIER3 MINK1 MIOS MMRN1 MMRN2 MRGBP MSH6 MSL1 MSL3 MTA2 MTFR1L MTMR10 MTMR2 MTMR4 MUC1 MYCBP2 MYO18A MYO5A MYO9B MYOF NACA NAF1 NAV1 NCBP1 NCOA5 NCOA7 NCOR1 NCOR2 NDRG3 NEDD4L NEK1 NELFA NELFE NF1 NFIC NHSL1 NIN NIPBL NKAP NMT1 NOLC1 NOP58 NPM1 NRBP1 NSD2 NSFL1C NSRP1 NT5C NUCKS1 NUDT21 NUFIP2 NUP188 NUP98 OBI1 OGDH OSBP OSBPL9 OTUB1 OXR1 P4HA1 PA2G4 PABIR1 PACS1 PAFAH1B2 PAK2 PAPOLA PARVA PAXBP1 PCBP1 PCBP2 PCDH7 PCIF1 PCM1 PCNP PDCD4 PDCD5 PDCL PDHA1 PDLIM5 PDS5B PDXDC1 PEA15 PGAP4 PGK1 PGM1 PGRMC2 PHC2 PHF10 PHIP PI4KA PIKFYVE PIP4K2B PKN2 PKP4 PLCB4 PLEC PLEKHA1 PLIN2 PLXDC2 PMFBP1 PMPCA PNN POLR2A PPFIA1 PPFIBP1 PPP1R12A PPP1R12C PPP1R7 PPP4R3B PPP6R3 PRKAR1A PRKAR2A PRKAR2B PRKD1 PRKD2 PRKRA PRP4K PRR12 PRRC2A PSD4 PSIP1 PSMA3 PSMC2 PSMD1 PTK2 PTMA PTMS PTPN13 PTPN14 PUM1 PUM2 R3HDM2 RAB27A RAF1 RALBP1 RALGPS2 RALY RANBP10 RAPGEF1 RBBP6 RBL1 RBM10 RBM15 RBM15B RBM17 RBM25 RBM39 RBM5 RELB RELCH REPS1 RFC1 RGS3 RICTOR RNF123 RNF20 RNPS1 RPL12 RPL13 RPL30 RPL4 RPLP2 RPRD1B RPRD2 RPS17 RPS27 RPS3 RPS6 RPS6KA3 RPS6KC1 RRAS2 RSF1 RSPH14 RSRC2 RYBP SACK1H SAFB SAMD4B SAXO6 SCAF1 SCAF11 SCRIB SDCBP SEC16A SEC61B SENP6 SERINC1 SERPINA3 SET SETD1A SF1 SF3A1 SF3B1 SF3B2 SF3B4 SGSH SH3PXD2A SHMT2 SHQ1 SIK3 SIPA1L1 SIPA1L3 SKA3 SKIC2 SLC12A6 SLC2A13 SLC6A6 SLC9A1 SLTM SMARCA2 SMARCA4 SMARCC1 SMARCC2 SMARCD1 SMC3 SMG9 SNRNP200 SNRNP70 SNTB2 SNW1 SNX16 SNX17 SNX24 SON SORL1 SOWAHC SOX13 SPAG7 SPAG9 SPICE1 SPTAN1 SPTBN1 SQSTM1 SRPK2 SRRM1 SRRM2 SRRT SRSF1 SRSF10 SRSF11 SRSF2 SRSF3 SRSF6 STAG1 STARD13 STAT3 STK11 STK24 STK3 STMN1 STRIP1 STRN3 STT3B STXBP5 SUDS3 SUMO1 SUPT5H SUV39H1 SUZ12 SYAP1 SYNPO SYNPO2 SZRD1 TAF12 TAGLN2 TANC2 TBC1D15 TBC1D25 TBC1D2B TBC1D4 TCF12 TCF20 TCF3 TCF4 TEC TERF2IP TFAP4 TFDP1 TFE3 THRAP3 TJP1 TLE3 TLN1 TMOD3 TMSB4X TNS1 TNS2 TOB1 TOP2A TOP2B TP53BP1 TP53BP2 TPD52 TPD52L2 TPR TRA2A TRA2B TRIM28 TRIM3 TRIM36 TRIM61 TRIP12 TRPS1 TTK TTN TXNL1 U2AF2 U2SURP UBA3 UBAP2L UBE2C UBE4B UBN1 UBR4 UBXN7 UPP1 USP1 USP14 USP24 USP33 USP34 USP47 USP8 UTY VAMP4 VCL VCPIP1 VIM VIRMA VPS50 WDR20 WDR26 WDR33 WDTC1 WRNIP1 XPO6 XRN2 YAP1 YBX1 YTHDC1 YWHAE YWHAZ ZBTB21 ZC3H11A ZC3H13 ZC3H14 ZC3H18 ZC3HC1 ZFAND5 ZFP36L2 ZFR ZMYND8 ZNF106 ZNF148 ZNF521 ZNF608 ZNF609 ZRANB2 ZSWIM8

Column: 10.1074_M117.067355_mcp.M117.067355-3.xlsx-Table_S1_phosphoproteins-Gene_names
Caption: Supplemental Data
Genes (551): AAK1 ACACA ACLY ADRM1 AFDN AFF4 AGFG1 AHCTF1 AHNAK AHNAK2 AKAP13 AKIRIN2 AKT1 AKT1S1 ALDOA ALS2 AMPD2 ANAPC2 ANKRD17 ANKS1A ANLN APC APPL1 ARHGAP12 ARHGAP21 ARHGAP35 ARHGAP5 ARHGEF33 ARID1A ARPP19 ASF1A ATF2 ATG2B ATN1 ATP2B1 ATRX ATXN2L AXL BAG3 BBLN BCKDHA BCL7B BCLAF1 BIRC6 BLTP3B BNIP2 BNIP3L BRAF BRD4 C11orf96 C2CD5 C9orf78 CAD CAMK2D CAPZA2 CASC3 CBFB CBX3 CBX5 CBY1 CCAR2 CCDC6 CCDC61 CCDC88A CCDC93 CCND3 CCNL1 CD44 CDC23 CDC42EP1 CDK12 CDK13 CDK14 CEP170 CEP55 CETN2 CFL1 CHAMP1 CHD1 CHD3 CHD4 CHL1 CHMP2B CIC CLASP1 CLASP2 CLK1 CLSPN CNOT12 CNOT2 CNOT4 COPA COPS3 CPD CREBBP CRK CRKL CSRP1 CTDP1 CTDSPL2 CTIF CTNNA1 CTNNA2 CTNND1 CTPS1 CTR9 CTTNBP2NL DAB2IP DBN1 DCAF6 DCLK1 DDX46 DMAP1 DNAH1 DNAJB2 DNAJC2 DNAJC5 DNM1L DOCK7 DPF2 DPYSL2 DPYSL3 DSTN DTD1 DYNC1I2 DYNC1LI1 EBAG9 EDC3 EDC4 EEF1D EFHD2 EHMT2 EIF2S2 EIF3K EIF4B EIF4E2 EIF4G1 EIF4G2 EIF6 ELF4 EPB41L1 EPN2 ERRFI1 ESS2 ESYT2 FAM117B FIP1L1 FLNA FNBP4 FOSL1 FOSL2 FOXJ3 FOXK1 FOXK2 FOXM1 FOXP1 FRMD4A FRMD6 FUBP1 FXR2 GAPVD1 GATAD2B GBF1 GFPT1 GGNBP2 GIGYF1 GIGYF2 GIT1 GLCCI1 GMPS GOLGA5 GPATCH8 GPHN GPS1 GRIA3 GRIPAP1 GTPBP1 H1-4 HCFC1 HDGF HMG20A HMGA1 HMGA2 HNRNPA3 HNRNPF HNRNPK HNRNPU HNRNPUL1 HSP90AA1 HSP90AB1 HSPA4 HSPH1 HUWE1 IGF2R INPP5D INTS10 IRF2BP2 IRF2BPL IRS1 IRX5 ISCU ITGAV ITGB1BP1 ITPRID2 IVNS1ABP IWS1 JUN JUNB KAT7 KDM2A KDM3B KIAA0930 KIF3A KLC1 KLC2 KMT2C KMT2D KPNA2 KPNA3 KPNA6 LARP1 LIG3 LIMCH1 LIN54 LMNA LMNB1 LPIN2 LRRC41 LRRFIP2 LSM14A LUC7L3 MACF1 MAN2B2 MAP1B MAP4 MAPK1 MAPK14 MAPRE2 MARCKS MAST2 MATR3 MAX MCC MCM2 MCM6 MCRS1 MDGA1 MED24 MEDAG MEF2A MEF2D MID1 MIDEAS MIER1 MIER3 MINK1 MIOS MMRN1 MMRN2 MRGBP MSH6 MSL1 MSL3 MTA2 MTFR1L MTMR10 MTMR2 MTMR4 MYCBP2 MYO18A MYO5A MYO9B NACA NAF1 NAV1 NCBP1 NCOA5 NCOA7 NCOR1 NCOR2 NDRG3 NEDD4L NEK1 NELFA NELFE NFIC NHSL1 NIN NIPBL NKAP NOLC1 NPM1 NSFL1C NSRP1 NT5C NUCKS1 NUFIP2 NUP188 NUP98 OSBP OSBPL9 OTUB1 OXR1 P4HA1 PA2G4 PABIR1 PACS1 PAFAH1B2 PAK2 PAPOLA PARVA PAXBP1 PCBP1 PCBP2 PCIF1 PCM1 PCNP PDCD5 PDCL PDS5B PDXDC1 PGK1 PGM1 PGRMC2 PHC2 PHF10 PHIP PIKFYVE PKN2 PLCB4 PLEC PLEKHA1 PLXDC2 PMFBP1 PNN POLR2A PPFIA1 PPFIBP1 PPP1R12A PPP1R12C PPP1R7 PRKAR1A PRKAR2A PRKAR2B PRKD1 PRKD2 PRKRA PRP4K PRR12 PRRC2A PSD4 PSIP1 PSMA3 PTK2 PTMA PTPN13 PTPN14 PUM1 PUM2 R3HDM2 RAF1 RALBP1 RALGPS2 RALY RANBP10 RAPGEF1 RBL1 RBM10 RBM15 RBM15B RBM17 RBM25 RBM39 RBM5 RELCH RFC1 RICTOR RNF123 RPL12 RPL13 RPL30 RPL4 RPLP1 RPLP2 RPRD2 RPS27 RPS3 RPS6 RPS6KA3 RPS6KC1 RRAS2 RSF1 RSRC2 SACK1H SAFB SAMD4B SAXO6 SCAF1 SCAF11 SCRIB SDCBP SEC61B SENP6 SEPTIN9 SERINC1 SERPINA3 SETD1A SF1 SF3B1 SF3B2 SH3PXD2A SIK3 SIPA1L1 SKA3 SKIC2 SLC12A6 SLC2A13 SLC6A6 SLC9A1 SLTM SMARCA2 SMARCA4 SMARCC1 SMARCC2 SMARCD1 SMC3 SMG9 SNRNP200 SNRNP70 SNW1 SNX16 SNX17 SNX24 SON SOX13 SPAG7 SPAG9 SPTAN1 SPTBN1 SQSTM1 SRPK2 SRRM1 SRRM2 SRRT SRSF1 SRSF10 SRSF11 SRSF2 STARD13 STAT3 STK11 STK24 STK3 STMN1 STRIP1 STRN3 STT3B STXBP5 SUDS3 SUMO1 SUPT5H SUV39H1 SUZ12 SYNPO SYNPO2 SZRD1 TAF12 TAGLN2 TANC2 TBC1D15 TBC1D25 TBC1D2B TBC1D4 TCF12 TCF20 TCF3 TERF2IP TFAP4 TFDP1 TFE3 THRAP3 TJP1 TLE3 TLN1 TMOD3 TMSB4X TNS1 TNS2 TOB1 TOP2A TOP2B TP53BP1 TP53BP2 TPD52 TPD52L2 TPR TRA2A TRA2B TRIM28 TRIM3 TRIP12 TRPS1 TTK TUBA1B TXNL1 U2AF2 U2SURP UBAP2L UBE4B UBN1 UBR4 UBXN7 USP1 USP14 USP24 USP33 USP34 USP47 USP8 VAMP4 VCL VIM VIRMA VPS50 WDR20 WDR26 WDR33 WDTC1 WRNIP1 XPO6 XRN2 YAP1 YBX1 YTHDC1 YWHAE YWHAZ ZBTB21 ZC3H11A ZC3H13 ZC3H14 ZC3H18 ZFAND5 ZFP36L2 ZFR ZNF106 ZNF148 ZNF521 ZNF608 ZNF609 ZRANB2 ZSWIM8

Column: zjw1990.nxml--Kinase
Caption: 3 (RPS6KA1 and 3), Protein Kinase A (PKA) and Polo Like Kinase 3 (PLK3) (**Table II**)  Kinase regulation during BTV infectionThe Phoxtrack software was used to identify significantly regulated kinases from the total set of phosphosite motifs identified. The software identifies the same kinase multiple times if this is found in several databases, here only the highest scoring hit is shown. The full data set is given in Table S7. The heading details the kinase identified, the database used for identification, the number of phosphosites used, normalized enrichment value, p value, and where a report of kinase regulation by BTV has previously been made, the reference12 h UpregulatedPAK2P70S6KCDK1PKCDPASKDAPK1RPS6KA3RPS6KA1CKPRKCA (PKA)12 h DownregulatedTESK2LIMK1LIMK2P38-ALPHA (MAPK14)JNK218 h UpregulatedRSK_GROUP (RPS6K)CDK_GROUPPKACA (PKA)18 h DownregulatedPLK3MAPK14ERK2MAP2K_GROUPRETMAPK11MAPK8 (JNK1)ERK118 h over 12 h UpregulatedP90RSKPDK1PAK118 h over 12 h DownregulatedMAPK9 (JNK2)
Genes (19): CDK1 DAPK1 LIMK1 LIMK2 MAPK1 MAPK11 MAPK14 MAPK3 MAPK9 PAK1 PAK2 PASK PDK1 PLK3 PRKCD RET RPS6KA1 RPS6KA3 TESK2
